Paper: PMC9307320 (part 11 of 25)
Source: Rummagene, which extracts columns of genes from supplementary tables. Genes are given as human symbols even where the study used another organism, and not in the table's order.

Column: si_table_6_ddac043.xlsx-SMC-ensembl_id
Caption: (n = 10) and neovascular AMD (n = 2) donors across all cell populations (**Supplementary Material, Table S6**)  Click here for additional data file
Genes (1508): A2M, ABCC9, ABHD5, ACADVL, ACSL3, ACTA2, ACTB, ACTG1, ACTG2, ACTN1, ACTN4, ACTR2, ACTR3, ADAMTS1, ADAMTS4, ADAMTS9, ADCY3, ADD1, ADGRA2, ADH5, ADI1, ADIRF, AEBP1, AFF4, AGT, AHCYL1, AHI1, AHNAK, AHSA1, AIMP1, AK3, AKAP12, AKAP13, AKAP9, AKIRIN1, ALDH2, ALKAL2, AMD1, ANAPC11, ANAPC16, ANGPT1, ANGPTL4, ANKRD11, ANKRD12, ANP32B, ANP32E, ANXA1, ANXA2, ANXA5, ANXA6, ANXA7, AOC3, AP2M1, APLP2, APOE, APOLD1, APP, ARF1, ARF4, ARF6, ARGLU1, ARHGAP10, ARHGAP42, ARHGAP5, ARHGDIA, ARHGDIB, ARHGEF12, ARHGEF17, ARID4B, ARID5A, ARID5B, ARIH1, ARL2, ARL3, ARL6IP1, ARL6IP4, ARL6IP5, ARLN, ARMCX3, ARPC1A, ARPC2, ARPC3, ARPC5, ARPP19, ARRDC3, ASAH1, ASAP1, ASH1L, ATF3, ATF4, ATN1, ATP1A1, ATP1A2, ATP1B1, ATP1B2, ATP1B3, ATP2A2, ATP2B4, ATP5F1A, ATP5F1B, ATP5F1C, ATP5F1D, ATP5F1E, ATP5IF1, ATP5MC2, ATP5MC3, ATP5ME, ATP5MF, ATP5MG, ATP5MJ, ATP5MK, ATP5PB, ATP5PD, ATP5PF, ATP5PO, ATP6AP2, ATP6V0B, ATP6V0E1, ATP6V1E1, ATP6V1F, ATP6V1G1, ATRAID, ATRX, AURKAIP1, AXL, B2M, BAG1, BAG3, BAMBI, BANF1, BAZ1B, BAZ2A, BBX, BCAM, BCAS2, BCL3, BCL6, BCLAF1, BEX3, BEX4, BGN, BHLHE40, BLOC1S1, BMP5, BNIP3L, BOD1L1, BPTF, BRD2, BRD4, BRI3, BRK1, BSG, BTF3, BTG1, BTG2, BTG3, BUD31, BZW1, C11orf58, C11orf96, C12orf57, C19orf53, C1QTNF1, C1R, C1orf54, C2CD2, C5orf24, C6orf62, CACYBP, CALCOCO2, CALD1, CALM1, CALM2, CALM3, CALR, CALU, CAMK2N1, CAMLG, CAMTA1, CANX, CAP1, CAPNS1, CAPZA2, CAPZB, CASQ2, CAST, CAV1, CAV2, CAVIN1, CAVIN3, CBX3, CBX6, CCDC102B, CCDC107, CCDC85B, CCL19, CCL2, CCL8, CCN1, CCN2, CCND1, CCND2, CCNI, CCNL1, CCT3, CCT4, CCT6A, CCT7, CCT8, CD151, CD164, CD46, CD59, CD63, CD81, CD9, CD99, CDC37, CDC42, CDC42BPA, CDC42EP4, CDC50A, CDH6, CDKN1A, CDKN1B, CDKN1C, CDV3, CEBPB, CEBPD, CEBPZ, CFAP97, CFDP1, CFH, CFL1, CFL2, CFLAR, CGGBP1, CHCHD10, CHCHD2, CHD1, CHD2, CHD4, CHD9, CHMP1B, CHMP2A, CHMP2B, CHMP3, CHMP4B, CHMP5, CHORDC1, CHSY1, CHURC1, CIAO2B, CIRBP, CITED2, CKB, CLIC1, CLIC4, CLIP1, CLK1, CLMN, CLTA, CLTB, CLU, CNBP, CNN1, CNN3, COBLL1, COL14A1, COL18A1, COL1A2, COL4A1, COL4A2, COL6A1, COL6A2, COL8A1, COMMD6, COMT, COPE, COPS6, COPS9, COQ10B, COX14, COX17, COX20, COX4I1, COX4I2, COX5B, COX6A1, COX6B1, COX6C, COX7A1, COX7A2, COX7A2L, COX7B, COX7C, COX8A, COXFA4, COXFA4L2, CPE, CPEB4, CPM, CRABP1, CREBRF, CREM, CRIM1, CRIP1, CRIP2, CRISPLD2, CRYAB, CSDE1, CSNK1A1, CSNK2B, CSRNP1, CSRP1, CSRP2, CST3, CSTB, CTBP2, CTNNA1, CTNNB1, CTSB, CTSD, CTSL, CTSZ, CUTA, CUX1, CX3CL1, CYB5R3, CYBRD1, CYC1, CYCS, CYP1B1, CYSTM1, DACH1, DACT3, DAD1, DAZAP2, DBI, DCTN2, DCTN3, DDAH2, DDIT3, DDIT4, DDR2, DDT, DDX17, DDX18, DDX21, DDX24, DDX3X, DDX46, DDX5, DDX6, DEGS1, DEK, DEPP1, DES, DHRS7, DHX36, DIO2, DKK3, DLC1, DMD, DNAJA1, DNAJA2, DNAJA4, DNAJB1, DNAJB4, DNAJB6, DNAJB9, DNAJC3, DNAJC8, DNM1L, DRAP1, DST, DSTN, DUSP1, DUT, DYNC1H1, DYNC1I2, DYNC1LI2, DYNLL1, DYNLRB1, DYNLT1, DYNLT3, EBF1, ECE1, ECH1, ECRG4, EDF1, EDNRA, EDNRB, EEA1, EEF1A1, EEF1B2, EEF1D, EEF2, EFHD1, EGR1, EGR3, EHD2, EID1, EIF1, EIF1AX, EIF1B, EIF2S2, EIF3A, EIF3D, EIF3E, EIF3F, EIF3G, EIF3H, EIF3I, EIF3J, EIF3K, EIF3L, EIF4A2, EIF4A3, EIF4B, EIF4G2, EIF4H, EIF5, EIF5A, EIF5B, ELAVL3, ELL2, ELOB, ELOC, EMP1, EMP2, ENO1, ENSA, ENY2, EPAS1, EPB41L2, EPC1, EPHX1, EPS8, ERH, ERRFI1, ESAM, ESD, ETF1, ETFB, ETS1, ETS2, FADS3, FAM107B, FAM133B, FAM13C, FAM204A, FAM53C, FAU, FBLIM1, FBXO32, FERMT2, FGF1, FGFR1, FHL1, FILIP1, FILIP1L, FIS1, FKBP2, FKBP4, FKBP5, FKBP8, FLNA, FN1, FOS, FOSB, FOSL2, FOXC1, FOXF2, FOXP1, FRMD3, FRZB, FSTL1, FTH1, FTL, FUS, FXR1, GABARAPL1, GABARAPL2, GADD45A, GADD45B, GADD45G, GADD45GIP1, GAPDH, GBP1, GBP2, GCC2, GEM, GGNBP2, GGT5, GHITM, GINM1, GJA4, GLO1, GLRX, GLRX5, GLS, GLUL, GMDS, GNAI2, GNAS, GNB1, GNB2, GNG11, GNG5, GOLGA4, GOLGB1, GOLIM4, GPBP1, GPR4, GPRC5A, GPRC5C, GPX3, GPX4, GSN, GSTM3, GSTO1, GSTP1, GTF2A2, GTF2B, GTF2I, GUCY1A1, GUCY1B1, GUK1, H1-0, H1-10, H2AJ, H2AX, H2AZ1, H2AZ2, H3-3A, H3-3B, H4C3, HADHA, HADHB, HBB, HBEGF, HBP1, HCFC1R1, HDLBP, HERPUD1, HES1, HES4, HEXIM1, HEYL, HIF1A, HIGD1A, HINT1, HIP1, HIPK1, HIPK2, HLA-A, HLA-B, HLA-C, HLA-E, HMGB1, HMGB2, HMGN1, HMGN2, HMGN3, HNRNPA0, HNRNPA1, HNRNPA2B1, HNRNPA3, HNRNPAB, HNRNPC, HNRNPD, HNRNPDL, HNRNPF, HNRNPH1, HNRNPH3, HNRNPK, HNRNPM, HNRNPR, HNRNPU, HP1BP3, HSD17B12, HSP90AA1, HSP90AB1, HSP90B1, HSPA1A, HSPA1B, HSPA2, HSPA5, HSPA6, HSPA8, HSPA9, HSPB1, HSPB6, HSPB8, HSPD1, HSPE1, HSPH1, ID1, ID2, ID3, ID4, IDS, IER2, IER3, IER5, IER5L, IFI16, IFI6, IFITM1, IFITM2, IFITM3, IFRD1, IGFBP2, IGFBP4, IGFBP5, IGFBP6, IGFBP7, IK, IL1R1, IL33R, IL6ST, ILF2, ILF3, ILK, ING1, INHBA, INTS6, IQGAP1, IRAG1, IRF1, IRF2BP2, IRS2, IRX2, ISCU, ISG15, ISYNA1, ITGA1, ITGA7, ITGA8, ITGB1, ITGB5, ITM2B, ITM2C, ITPRID2, ITPRIP, JADE1, JAG1, JAK1, JMJD1C, JTB, JUN, JUNB, JUND, KANK2, KCNE4, KCNMB1, KDM6B, KDSR, KHDRBS1, KIAA0040, KIF5B, KLF10, KLF2, KLF4, KLF6, KLF9, KMT2A, KMT2E, KPNB1, KRT10, KRTCAP2, KTN1, LAMB2, LAMP1, LAMTOR4, LAMTOR5, LAPTM4A, LARP7, LBH, LDHA, LDHB, LEPROT, LGALS1, LGALS3, LGI4, LHFPL6, LIMA1, LIMS1, LITAF, LMAN1, LMCD1, LMNA, LMO4, LMOD1, LPL, LPP, LRP10, LRPAP1, LRRFIP1, LRRFIP2, LTBP1, LUC7L3, MACF1, MACROH2A1, MAF1, MAFB, MAFF, MAFK, MAGED2, MAP1A, MAP1B, MAP1LC3B, MAP3K20, MAP4, MAP4K4, MAPRE1, MAPRE2, MARCKS, MAT2A, MBNL1, MBNL2, MCAM, MCFD2, MCL1, MDH1, MDH2, MEF2C, MEF2D, METAP2, MFAP4, MFGE8, MGLL, MGP, MGST3, MICOS10, MICOS13, MIDEAS, MIDN, MIER1, MIF, MINDY2, MKNK2, MLF2, MOB1A, MOB2, MORF4L1, MORF4L2, MPC2, MPHOSPH8, MPRIP, MRFAP1, MRPL18, MRPL20, MRPL32, MRPL33, MRPL51, MRPS21, MRPS6, MSN, MSRB3, MT1A, MT1E, MT1M, MT1X, MT2A, MTCH1, MTDH, MTPN, MXI1, MXRA7, MXRA8, MYADM, MYCBP2, MYH11, MYH9, MYL12A, MYL12B, MYL6, MYL9, MYLIP, MYLK, MYO1B, MYO1C, MZT2B, N4BP2L2, NAA38, NABP1, NACA, NAMPT, NAP1L1, NASP, NCKAP1, NCOA7, NCOR1, NDFIP1, NDN, NDRG2, NDUFA1, NDUFA11, NDUFA12, NDUFA13, NDUFA2, NDUFA3, NDUFA5, NDUFA6, NDUFAB1, NDUFAF3, NDUFB1, NDUFB10, NDUFB11, NDUFB2, NDUFB3, NDUFB4, NDUFB7, NDUFB8, NDUFB9, NDUFC1, NDUFC2, NDUFS1, NDUFS5, NDUFS6, NDUFS7, NDUFS8, NEDD8, NENF, NET1, NEU1, NEXN, NFASC, NFE2L1, NFE2L2, NFIA, NFIC, NFIL3, NFKBIA, NFKBIZ, NIBAN1, NIPBL, NME3, NMNAT2, NOL7, NOLC1, NONO, NOP53, NOP56, NOTCH3, NPM1, NPTN, NR2F1, NR2F2, NR3C1, NR4A1, NR4A2, NR4A3, NRGN, NSA2, NSD3, NSRP1, NUCB1, NUCKS1, NUCLEOLIN, NUDC, NUDT4, NUFIP2, NUPR1, OAT, OAZ1, OAZ2, OCIAD1, ODC1, OGN, OSBPL1A, OST4, P2RY14, P4HB, PA2G4, PABPC1, PABPC4, PABPN1, PACSIN2, PAFAH1B1, PAIP2, PAK2, PALLD, PAPOLA, PARK7, PARM1, PAWR, PBX1, PBXIP1, PCBP1, PCBP2, PCF11, PCK1, PCM1, PCMTD1, PCNP, PCP4, PCSK7, PDAP1, PDE5A, PDGFA, PDGFRB, PDIA3, PDIA6, PDK4, PDLIM1, PDLIM3, PDLIM5, PDLIM7, PEA15, PEBP1, PFDN2, PFDN5, PFN1, PGAM1, PGF, PGK1, PGM2L1, PGRMC1, PHACTR2, PHC2, PHF3, PHIP, PHLDA1, PHLDA2, PHLDB2, PHPT1, PIM1, PIP5K1B, PITPNB, PITX1, PITX2, PJA2, PKIG, PKM, PLAC9, PLCB4, PLCE1, PLCG2, PLEKHA4, PLEKHO1, PLIN2, PLK2, PLN, PLS3, PMEPA1, PMP22, PNISR, PNN, PNRC1, PNRC2, POLR2A, POLR2I, POLR2K, POLR2L, POMP, PPA1, PPDPF, PPIA, PPIB, PPIG, PPIL4, PPP1CB, PPP1R10, PPP1R12A, PPP1R12B, PPP1R12C, PPP1R14A, PPP1R15A, PPP1R2, PPP2CB, PPP2R2A, PRDX1, PRDX2, PRDX5, PRDX6, PRELP, PRKAR1A, PRKAR2B, PRKG1, PRMT1, PRP4K, PRPF38B, PRRC2C, PRXL2A, PSAP, PSIP1, PSMA1, PSMA3, PSMA4, PSMA7, PSMB1, PSMB3, PSMB4, PSMB5, PSMB6, PSMC3, PSMC5, PSMC6, PSMD4, PSMD8, PSME1, PTBP1, PTEN, PTGES3, PTK2, PTMA, PTMS, PTN, PTP4A1, PTP4A2, PTP4A3, PTPN12, PTTG1IP, PURA, QKI, R3HDM2, RAB11B, RAB13, RAB1A, RAB21, RAB2A, RAB31, RAB34, RAB7A, RABAC1, RAC1, RACK1, RAD21, RAD23A, RAN, RAP1A, RAP1B, RARRES2, RASD1, RASL11A, RB1CC1, RBBP6, RBBP7, RBM25, RBM3, RBM39, RBM8A, RBMS1, RBMS3, RBMX, RBP1, RBPJ, RBPMS, RBX1, RCAN1, RCAN2, RDX, REEP5, RERGL, REV3L, RGCC, RGS16, RGS5, RHEB, RHOA, RHOB, RHOC, RHOQ, RNASEH2C, RND3, RNF152, RNF7, RNH1, RO60, ROCK1, ROCK2, ROMO1, RORB, RPL10, RPL10A, RPL11, RPL12, RPL13, RPL13A, RPL14, RPL15, RPL17, RPL18, RPL18A, RPL19, RPL21, RPL22, RPL23, RPL23A, RPL24, RPL26, RPL27, RPL27A, RPL28, RPL29, RPL3, RPL30, RPL31, RPL32, RPL34, RPL35, RPL35A, RPL36, RPL36A, RPL36AL, RPL37, RPL37A, RPL38, RPL39, RPL4, RPL41, RPL5, RPL6, RPL7, RPL7A, RPL8, RPL9, RPLP0, RPLP1, RPLP2, RPS10, RPS11, RPS12, RPS13, RPS14, RPS15, RPS15A, RPS16, RPS17, RPS18, RPS19, RPS2, RPS20, RPS21, RPS23, RPS24, RPS25, RPS26, RPS27, RPS27A, RPS27L, RPS28, RPS29, RPS3, RPS3A, RPS4X, RPS4Y1, RPS5, RPS6, RPS7, RPS8, RPS9, RPSA, RRAD, RRAS, RRBP1, RSBN1L, RSF1, RSL24D1, RSRC2, RSRP1, RTF1, RTL8C, RTN4, RTRAF, RWDD1, RYBP, S100A11, S100A4, S100A6, S1PR3, SAFB2, SAP18, SARAF, SARS1, SASH1, SAT1, SAV1, SBDS, SCAF11, SCOC, SCP2, SDC2, SDC4, SDCBP, SDHD, SEC11A, SEC31A, SEC61B, SEC61G, SEC62, SEC63, SELENBP1, SELENOH, SELENOK, SELENOM, SELENOP, SELENOS, SELENOW, SEM1, SENP6, SEPTIN11, SEPTIN2, SEPTIN7, SERBP1, SERF2, SERINC1, SERINC3, SERP1, SERPINB6, SERPING1, SERPINH1, SERTAD1, SET, SF1, SF3B1, SF3B2, SF3B6, SFPQ, SGCB, SGIP1, SH3BGRL, SH3BP5, SH3PXD2A, SIVA1, SKIL, SKP1, SLC25A25, SLC25A3, SLC25A4, SLC25A5, SLC25A6, SLC2A3, SLC38A2, SLC3A2, SLIRP, SLIT3, SLK, SLMAP, SLTM, SMARCA5, SMDT1, SMIM26, SMTN, SNCG, SNRNP70, SNRPB, SNRPB2, SNRPD2, SNRPD3, SNRPG, SNRPN, SNU13, SNX3, SNX9, SOCS3, SOD1, SOD3, SON, SORBS1, SORBS2, SORBS3, SORT1, SOX4, SPAG9, SPARC, SPARCL1, SPART, SPATS2L, SPCS1, SPCS2, SPEN, SPRY1, SPTBN1, SQSTM1, SREK1, SRGN, SRP14, SRP9, SRRM1, SRRM2, SRSF10, SRSF11, SRSF2, SRSF3, SRSF4, SRSF5, SRSF7, SRSF9, SSB, SSBP1, SSBP2, SSBP3, SSR2, SSR3, SSR4, SSTR2, ST13, STAT3, STAU1, STEAP4, STOM, STRAP, STUB1, SUB1, SUGT1, SUMO1, SUMO2, SVIL, SYF2, SYNCRIP, SYNE1, SYNE2, SYNM, SYNPO2, SYPL1, SYTL2, TACC1, TAF1D, TAF7, TAGLN, TAGLN2, TAX1BP1, TBC1D1, TBCA, TBX2, TCEA1, TCEAL3, TCEAL4, TCEAL9, TCF25, TCF4, TCP1, TENT5A, TERF2IP, TGFB1I1, TGOLN2, THBS1, THOC2, THRAP3, TIMP1, TIMP2, TIMP3, TINAGL1, TIPARP, TJP1, TKT, TLE4, TLE5, TLN1, TM4SF1, TM9SF3, TMA7, TMBIM4, TMBIM6, TMCO1, TMED10, TMED2, TMED4, TMEM14C, TMEM165, TMEM230, TMEM258, TMEM38B, TMEM47, TMEM50A, TMEM59, TMF1, TMOD3, TMSB10, TMSB4X, TMTC1, TNFRSF12A, TNRC6B, TNS1, TNS2, TNS3, TOB1, TOB2, TOMM20, TOMM7, TOP1, TOPORS, TOX4, TPI1, TPM1, TPM2, TPM4, TPPP3, TPR, TPT1, TRA2A, TRA2B, TRIR, TRMT112, TSC22D1, TSC22D2, TSC22D3, TSPAN3, TSPO, TSPYL1, TSPYL2, TTC3, TTLL7, TUBA1A, TUBA1B, TUBA1C, TUBB, TUBB2A, TUBB4B, TUBB6, TUFM, TXN, TXNIP, U2SURP, UACA, UBA2, UBA52, UBB, UBC, UBE2B, UBE2D2, UBE2D3, UBE2H, UBE2I, UBE2L3, UBE2M, UBE2N, UBE2S, UBL5, UBXN1, UBXN4, UGP2, UQCR10, UQCR11, UQCRB, UQCRC2, UQCRH, UQCRQ, USP16, USP34, USP53, UTRN, UXT, VAMP2, VAPA, VASN, VASP, VCL, VCP, VDAC1, VDAC2, VGLL4, VIM, VMP1, VPS28, VPS29, WAC, WASF2, WASL, WDR1, WDR83OS, WFDC1, WNK1, WSB1, WTAP, WTIP, WWTR1, XBP1, XRCC5, XRCC6, YBX1, YBX3, YME1L1, YPEL5, YTHDC1, YWHAB, YWHAE, YWHAG, YWHAH, YWHAQ, YWHAZ, YY1, ZBTB16, ZBTB20, ZBTB38, ZBTB4, ZBTB7A, ZC3H13, ZC3H15, ZC3HAV1, ZEB1, ZEB2, ZFAND2A, ZFAND5, ZFHX3, ZFP36, ZFP36L1, ZFP36L2, ZNF207, ZNF331, ZNF503, ZNHIT1, ZRANB2, ZYX

Column: si_table_6_ddac043.xlsx-T-cell-gene
Caption: (n = 10) and neovascular AMD (n = 2) donors across all cell populations (**Supplementary Material, Table S6**)  Click here for additional data file
Genes (1435): AAK1, ABCF1, ABHD17A, ACAP1, ACTB, ACTG1, ACTN4, ACTR2, ACTR3, ADAR, ADGRE5, ADSS2, AFF4, AHI1, AHNAK, AHSA1, AKAP13, AKAP17A, AKAP9, AKIRIN1, AKNA, ALG13, ALOX5AP, AMD1, ANAPC16, ANKRD11, ANKRD12, ANKRD37, ANKRD44, ANP32B, ANP32E, ANXA1, ANXA11, ANXA2, ANXA5, ANXA6, AOAH, APBB1IP, APMAP, APOBEC3G, APOL6, APRT, ARAP2, AREG, ARF1, ARF4, ARF6, ARGLU1, ARHGAP30, ARHGAP9, ARHGDIA, ARHGDIB, ARHGEF1, ARID1B, ARID4A, ARID4B, ARID5A, ARID5B, ARIH1, ARL4A, ARL4C, ARL6IP1, ARL6IP5, ARLN, ARMCX3, ARPC1B, ARPC2, ARPC3, ARPC5, ARPC5L, ARPP19, ARRDC3, ASH1L, ATF3, ATF4, ATF7IP, ATG12, ATG2A, ATM, ATOSA, ATP1A1, ATP1B3, ATP2B1, ATP5F1A, ATP5F1B, ATP5F1D, ATP5F1E, ATP5IF1, ATP5MC2, ATP5MC3, ATP5ME, ATP5MF, ATP5MG, ATP5MJ, ATP5MK, ATP5PD, ATP6V0E1, ATP6V1G1, ATRX, ATXN1, B2M, B4GALT1, BACH1, BAX, BAZ1A, BBLN, BBX, BCAS2, BCL11B, BCL2, BCL2L11, BCLAF1, BDP1, BHLHE40, BICDL1, BIN2, BIRC3, BLTP1, BOD1L1, BPTF, BRAF, BRD1, BRD2, BRD4, BRD7, BRD9, BRK1, BST2, BTF3, BTG1, BTG2, BTG3, BTN3A2, BUB3, BUD31, BZW1, C11orf58, C12orf57, C12orf75, C16orf54, C19orf53, C1orf56, C6orf62, C9orf78, CACYBP, CALM1, CALM2, CALM3, CALR, CANX, CAP1, CAPN2, CAPZA1, CAPZB, CARD16, CASP4, CASP8, CAST, CBLB, CBX3, CCDC186, CCDC59, CCDC85B, CCDC88C, CCL3, CCL4, CCL4L2, CCL5, CCND2, CCND3, CCNH, CCNI, CCNL1, CCNT1, CCR7, CCSER2, CCT2, CCT3, CCT4, CCT5, CCT8, CD164, CD2, CD247, CD37, CD3D, CD3E, CD3G, CD44, CD46, CD47, CD48, CD52, CD53, CD55, CD63, CD69, CD7, CD70, CD74, CD79A, CD81, CD83, CD8A, CD8B, CD96, CD99, CDC37, CDC42, CDC42EP3, CDC42SE1, CDC42SE2, CDK11B, CDK13, CDK2AP2, CDKN1A, CDKN1B, CDV3, CEBPB, CEBPD, CEBPZ, CELF2, CEMIP2, CENPC, CFL1, CFLAR, CHCHD10, CHCHD2, CHD1, CHD2, CHD4, CHMP1B, CHORDC1, CHST12, CIAO2B, CIB1, CIRBP, CIRSR, CITED2, CLDND1, CLEC2B, CLEC2D, CLIC1, CLIC3, CLINT1, CLK1, CLTA, CLU, CMC1, CNBP, CNN2, CNOT2, CNOT6L, CNTRL, COMMD6, COPA, COPE, COPS9, CORO1A, COTL1, COX17, COX20, COX4I1, COX5B, COX6A1, COX6B1, COX6C, COX7A2, COX7B, COX7C, COX8A, COXFA4, CREBRF, CREM, CRIP1, CRTAM, CRYBG1, CSDE1, CSNK1A1, CSNK1D, CSRNP1, CST7, CSTB, CTNNB1, CTR9, CTSC, CTSS, CTSW, CUL3, CUTA, CWC25, CWF19L2, CXCR4, CYBA, CYCS, CYLD, CYRIB, CYTH1, CYTIP, DAD1, DAZAP2, DBI, DCTN6, DDIT3, DDIT4, DDT, DDX17, DDX18, DDX21, DDX24, DDX27, DDX3X, DDX3Y, DDX46, DDX5, DDX6, DEDD2, DEK, DENND4A, DHRS7, DHX36, DIAPH1, DIP2A, DNAJA1, DNAJA2, DNAJA4, DNAJB1, DNAJB14, DNAJB4, DNAJB6, DNAJB9, DNAJC1, DNAJC8, DNTTIP2, DOCK8, DOK2, DRAP1, DSTN, DUSP1, DUSP2, DUSP4, DUSP5, DYNC1H1, DYNLL1, EDF1, EEF1A1, EEF1B2, EEF1D, EEF2, EFHD2, EGR1, EID1, EIF1, EIF1AX, EIF1B, EIF2S2, EIF3A, EIF3D, EIF3E, EIF3F, EIF3G, EIF3H, EIF3I, EIF3J, EIF3K, EIF4A1, EIF4A2, EIF4A3, EIF4B, EIF4G2, EIF5, EIF5A, EIF5B, ELF1, ELL2, ELOB, ELOVL5, EMB, EMC7, EMD, EML4, EMP3, ENC1, ENG, ENO1, ENSA, ENY2, EP300, EPB41, EPC1, ERN1, ERO1B, ERP29, ETF1, ETS1, EVI2A, EVI2B, EVL, EWSR1, EZR, FABP5, FAM107B, FAM133B, FAM177A1, FAU, FBXO34, FBXW7, FCGR3A, FCMR, FGFBP2, FGFR1OP2, FKBP4, FKBP5, FLNA, FMNL1, FNBP1, FNBP4, FOS, FOSB, FOSL2, FOXN3, FOXP1, FRG1, FTH1, FTL, FUS, FXR1, FXYD5, FYB1, FYN, G0S2, G3BP1, G3BP2, GABARAPL1, GABARAPL2, GADD45A, GADD45B, GAPDH, GBP2, GBP5, GCC2, GGA2, GHITM, GIMAP4, GIMAP7, GLIPR1, GLS, GLUL, GMFG, GNAI2, GNAI3, GNAS, GNB1, GNG2, GNG5, GNL3, GNLY, GNPTAB, GOLGA4, GOLGB1, GPBP1, GPCPD1, GPR171, GPR183, GPR65, GPRIN3, GPS2, GPSM3, GPX4, GRB2, GSPT1, GSTK1, GSTP1, GTF2B, GTF3A, GTF3C6, GUK1, GYPC, GZMA, GZMB, GZMH, GZMK, GZMM, H1-10, H1-2, H2AX, H2AZ1, H2AZ2, H3-3A, H3-3B, H4C3, HAPSTR1, HBP1, HCLS1, HCST, HELB, HERPUD1, HERPUD2, HEXIM1, HIF1A, HIGD2A, HINT1, HLA-A, HLA-B, HLA-C, HLA-DMA, HLA-DPA1, HLA-DPB1, HLA-DQA1, HLA-DQB1, HLA-DRA, HLA-DRB1, HLA-DRB5, HLA-E, HLA-F, HMGB1, HMGB2, HMGN1, HMGN2, HNRNPA0, HNRNPA1, HNRNPA2B1, HNRNPA3, HNRNPAB, HNRNPC, HNRNPD, HNRNPDL, HNRNPF, HNRNPH1, HNRNPH3, HNRNPK, HNRNPL, HNRNPM, HNRNPR, HNRNPU, HNRNPUL1, HOPX, HP1BP3, HSP90AA1, HSP90AB1, HSP90B1, HSPA1A, HSPA1B, HSPA4, HSPA5, HSPA6, HSPA8, HSPA9, HSPB1, HSPD1, HSPE1, HSPH1, ICAM3, ID2, IDI1, IDS, IER2, IER5, IER5L, IFI16, IFITM1, IFITM2, IFITM3, IFNG, IFNGR1, IFRD1, IK, IKZF1, IKZF3, IL10RA, IL2RB, IL2RG, IL32, IL6ST, IL7R, ILF2, ILF3, INPP5D, INSIG1, INTS6, IQGAP1, IQGAP2, IRF1, IRF4, ISCA1, ISCU, ISG15, ISG20, ITGA4, ITGAL, ITGB1, ITGB2, ITK, ITM2A, ITM2B, ITSN2, IVNS1ABP, JAK1, JCHAIN, JMJD1C, JMJD6, JMY, JOSD1, JPT1, JTB, JUN, JUNB, JUND, KANSL1, KAT6A, KDM2A, KDM5A, KDM6B, KHDRBS1, KIF21A, KIF2A, KIF5B, KLF2, KLF3, KLF6, KLRB1, KLRD1, KLRF1, KLRG1, KMT2A, KMT2C, KMT2E, KPNA2, KPNB1, KRAS, KRR1, KRT10, KTN1, LAG3, LAMTOR5, LAPTM4A, LAPTM5, LBH, LBR, LCK, LCP1, LDHA, LDHB, LEPROTL1, LGALS1, LIMD2, LITAF, LMNA, LPIN2, LRRFIP1, LSM14A, LSM7, LSM8, LSP1, LTB, LUC7L, LUC7L3, LY6E, LY9, LYAR, LYST, MACF1, MAF, MAFF, MAGOH, MANF, MAP1LC3B, MAP2K3, MAP3K2, MAP3K8, MAP4K4, MAPK1IP1L, MAPRE2, MARCKSL1, MAT2A, MATK, MBNL1, MBP, MCL1, MDM4, MECP2, MED10, MED4, MEF2C, METAP2, METRNL, MGP, MIDEAS, MIDN, MIER1, MIF, MKNK2, MOB1A, MOB4, MORF4L1, MORF4L2, MPHOSPH8, MRFAP1, MRPL1, MRPL18, MRPL33, MRPL57, MRPS6, MS4A1, MSN, MT-ATP6, MT-ATP8, MT-CO1, MT-CO2, MT-CO3, MT-CYB, MT-ND1, MT-ND2, MT-ND3, MT-ND4, MT-ND4L, MT-ND5, MT-ND6, MT2A, MTCH1, MTDH, MTPN, MYADM, MYCBP2, MYH9, MYL12A, MYL12B, MYL6, MYLIP, MZT2A, MZT2B, N4BP1, N4BP2L2, NAA50, NABP1, NACA, NAMPT, NAP1L1, NAP1L4, NASP, NCK1, NCOA3, NCOA7, NCOR1, NCOR2, NDFIP1, NDUFA1, NDUFA11, NDUFA12, NDUFA13, NDUFA2, NDUFA3, NDUFA6, NDUFB1, NDUFB11, NDUFB2, NDUFB4, NDUFB8, NDUFC2, NDUFS5, NEDD8, NEU1, NFAT5, NFE2L2, NFKB1, NFKB2, NFKBIA, NFKBIZ, NIBAN1, NIPBL, NKG7, NKTR, NOL7, NONO, NOP10, NOP53, NOP56, NOP58, NPM1, NR3C1, NR4A1, NR4A2, NR4A3, NRDC, NSA2, NSD3, NSMCE3, NUCKS1, NUCLEOLIN, NUDC, NUFIP2, NUP98, OAZ1, ODC1, OFD1, OGA, OGT, OPTN, ORAI1, ORMDL1, OSBPL8, OST4, OSTF1, OTULIN, P2RY10, P2RY8, P4HB, PA2G4, PABPC1, PAFAH1B1, PAIP2, PAK2, PAPOLA, PARK7, PARP14, PARP8, PAXX, PBXIP1, PCBP1, PCBP2, PCM1, PCSK7, PDCD1, PDCD4, PDCL3, PDE3B, PDE4B, PDE4D, PDE7A, PDIA3, PDIA6, PEBP1, PELI1, PER1, PET100, PFDN2, PFDN5, PFKFB3, PFN1, PGAM1, PGK1, PHACTR1, PHF1, PHF20, PHF20L1, PHF3, PHIP, PHLDA1, PIK3IP1, PIK3R1, PIM1, PIM3, PIP4K2A, PITHD1, PITPNC1, PLAAT4, PLAC8, PLCG2, PLEK, PLEKHA2, PLEKHO1, PLIN2, PLK3, PLP2, PMAIP1, PNISR, PNN, PNPLA8, PNRC1, PNRC2, POLR1D, POLR2A, POLR2K, POLR2L, POLR3E, POMP, PPA1, PPDPF, PPHLN1, PPIA, PPIB, PPIG, PPIL4, PPM1K, PPP1CB, PPP1R10, PPP1R12A, PPP1R15A, PPP1R2, PPP2CA, PPP2R5C, PPP4R3A, PRDM1, PRDM2, PRDX1, PRDX2, PRDX6, PRELID1, PRF1, PRKAR1A, PRKAR2A, PRKCB, PRKCH, PRKX, PRMT2, PRMT9, PRNP, PRP4K, PRPF38B, PRPF40A, PRR13, PRRC2C, PRSS23, PSAP, PSIP1, PSMA1, PSMA3, PSMA7, PSMB1, PSMB4, PSMB6, PSMB8, PSMB9, PSMD8, PSME1, PSME2, PSME4, PTBP1, PTGDS, PTGER4, PTGES3, PTMA, PTP4A1, PTP4A2, PTPN1, PTPN22, PTPN4, PTPN7, PTPRC, PYHIN1, RAB11A, RAB11FIP1, RAB14, RAB21, RAB27A, RAB2A, RAB5IF, RAB8B, RAB9A, RABAC1, RABGAP1L, RAC1, RAC2, RACK1, RAD21, RALGAPA1, RAN, RANBP2, RAP1A, RAP1B, RAP2B, RASA2, RASGEF1B, RASGRP1, RASSF5, RB1CC1, RBBP6, RBIS, RBM25, RBM3, RBM33, RBM38, RBM39, RBM5, RBM6, RBM8A, RBMX, REEP5, REL, RESF1, REV3L, RFC1, RGCC, RGS1, RGS2, RHEB, RHOA, RHOB, RHOF, RHOG, RHOH, RILPL2, RIOK3, RIPOR2, RNF115, RNF125, RNF149, RNF166, RNF168, RNF19A, RNF213, RNF7, RNMT, RNPS1, ROCK1, ROMO1, RORA, RPL10, RPL10A, RPL11, RPL12, RPL13, RPL13A, RPL14, RPL15, RPL17, RPL18, RPL18A, RPL19, RPL21, RPL22, RPL22L1, RPL23, RPL23A, RPL24, RPL26, RPL27, RPL27A, RPL28, RPL29, RPL3, RPL30, RPL31, RPL32, RPL34, RPL35, RPL35A, RPL36, RPL36A, RPL36AL, RPL37, RPL37A, RPL38, RPL39, RPL4, RPL41, RPL5, RPL6, RPL7, RPL7A, RPL7L1, RPL8, RPL9, RPLP0, RPLP1, RPLP2, RPS10, RPS11, RPS12, RPS13, RPS14, RPS15, RPS15A, RPS16, RPS17, RPS18, RPS19, RPS2, RPS20, RPS21, RPS23, RPS24, RPS25, RPS26, RPS27, RPS27A, RPS27L, RPS28, RPS29, RPS3, RPS3A, RPS4X, RPS4Y1, RPS5, RPS6, RPS7, RPS8, RPS9, RPSA, RRBP1, RSBN1, RSBN1L, RSF1, RSL1D1, RSL24D1, RSRC2, RSRP1, RTF1, RTN4, RTRAF, RUNX3, RWDD1, S100A10, S100A11, S100A4, S100A6, S1PR4, SAFB2, SAMD3, SAMD9, SAMSN1, SAP18, SAR1A, SARAF, SAT1, SBDS, SC5D, SCAF11, SCAND1, SDCBP, SEC14L1, SEC61B, SEC61G, SEC62, SELENOK, SELENOS, SELENOT, SELENOW, SEM1, SEPTIN6, SEPTIN7, SEPTIN9, SERBP1, SERF2, SERINC1, SERINC3, SERP1, SERPINB1, SERPINB9, SERTAD1, SET, SETD2, SETX, SF1, SF3B1, SF3B2, SF3B5, SF3B6, SFPQ, SH2D1A, SH2D2A, SH3BGRL, SH3BGRL3, SH3GLB1, SH3KBP1, SIK3, SIRT7, SKAP1, SKIL, SKP1, SLA, SLA2, SLBP, SLC20A1, SLC25A3, SLC25A5, SLC25A6, SLC2A3, SLC38A1, SLC38A2, SLC3A2, SLC4A7, SLC5A3, SLC7A5, SLTM, SLU7, SMAP2, SMARCA2, SMARCA5, SMCHD1, SMG1, SNRNP200, SNRPB, SNRPB2, SNRPD1, SNRPD2, SNRPD3, SNRPF, SNRPG, SNU13, SNX3, SOCS1, SOCS3, SOD1, SOD2, SON, SP100, SP110, SP140, SPAG9, SPARCL1, SPCS1, SPCS2, SPCS3, SPEN, SPN, SPOCK2, SPON2, SPTAN1, SPTY2D1, SQSTM1, SRGN, SRI, SRP14, SRP19, SRP54, SRRM1, SRRM2, SRSF10, SRSF11, SRSF2, SRSF3, SRSF4, SRSF5, SRSF6, SRSF7, SRSF9, SS18L2, SSB, SSBP1, SSR2, SSR4, ST13, ST3GAL1, STAG2, STAT3, STAT4, STIP1, STK10, STK17A, STK17B, STK4, STOM, STRAP, STX11, SUB1, SUGT1, SUMO1, SUMO2, SUN2, SUPT4H1, SUPT5H, SURF4, SYAP1, SYF2, SYNE1, SYNE2, SYNRG, SYTL2, SYTL3, TACC1, TAF1D, TAF7, TAGAP, TAGLN2, TANK, TAOK3, TAPBP, TAX1BP1, TBCA, TCEA1, TCF25, TCF4, TCF7, TCP1, TENT4B, TENT5C, TERF1, TERF2IP, TES, TET2, TGFB1, TGFBR2, TGIF1, TGOLN2, THRAP3, TIGIT, TIPARP, TLE4, TLE5, TLN1, TM9SF3, TMA7, TMBIM6, TMEM165, TMEM258, TMEM259, TMEM50A, TMEM59, TMEM71, TMF1, TMOD3, TMSB10, TMSB4X, TMX4, TNFAIP3, TNFAIP8, TNFRSF1B, TNFRSF9, TNFSF9, TNRC6B, TOB1, TOB2, TOMM20, TOMM7, TOP1, TOX4, TPI1, TPM3, TPM4, TPR, TPT1, TRA2A, TRA2B, TRABD, TRAM1, TRAPPC10, TRAT1, TRIM22, TRIM38, TRIR, TRMT112, TSC22D1, TSC22D3, TSPO, TSPYL2, TTC14, TTC3, TTN, TUBA1A, TUBA1B, TUBA4A, TUBB4B, TUT4, TXN, TXNIP, TYROBP, U2SURP, UAP1, UBA52, UBALD2, UBB, UBC, UBE2A, UBE2B, UBE2D2, UBE2D3, UBE2H, UBE2I, UBE2K, UBE2L3, UBE2S, UBL5, UBXN1, UBXN4, UCP2, UFC1, UFM1, UGP2, UPF2, UPP1, UQCR10, UQCR11, UQCRB, UQCRH, UQCRQ, USP15, USP16, USP34, USP36, USP8, UTRN, UXT, VAMP2, VAMP8, VAPA, VDAC2, VIM, VMP1, VPS13C, VPS37B, VPS4B, VSIR, VWF, WAC, WASF2, WBP11, WIPF1, WNK1, WSB1, WTAP, XBP1, XCL2, XRCC5, XRCC6, YBX1, YBX3, YME1L1, YPEL5, YTHDC1, YWHAB, YWHAE, YWHAQ, YWHAZ, YY1, ZBTB1, ZBTB20, ZBTB7A, ZC3H13, ZC3H15, ZC3H18, ZC3HAV1, ZEB2, ZFAND2A, ZFAND5, ZFC3H1, ZFP36, ZFP36L1, ZFP36L2, ZNF207, ZNF292, ZNF331, ZNF644, ZNF706, ZRANB2
